Paper: PMC12721125 (part 9 of 164)
Source: Rummagene, which extracts columns of genes from supplementary tables. Genes are given as human symbols even where the study used another organism, and not in the table's order.

Column: peerj-13-20467-s006.xlsx-c5_go_v2023_2_Hs_symbols-Unnamed_49
Genes (2342): PKHD1, PNPLA8, RANBP3L, TLCD3B, SMAD6, MBD3, RAB27B, PARP2, CAPZA2, ARF1, GCLC, FGG, ADGRL4, CD46, HERPUD1, TNFSF11, PERP, DNAJC19, SKI, ACER3, HDAC3, ADIPOQ, GOLGA6A, GHRHR, GAL, MYO3B, ALDH5A1, HMGN1, GNLY, APOA2, TEAD2, CENPU, PADI2, PIP4K2A, CD101, CCDC154, DGKQ, HMGB1, CCL5, LTAP1, ARHGAP45, DXO, CARD9, DBP, IFRD1, PRKDC, CPT1A, CCNT1, GABARAP, SNRPA, TWF2, APOB, RFC1, ARHGAP29, CREM, RNF7, LRP1, DCAF13, INPP5D, ROBO1, WNT1, PHOX2A, DCTN4, NEUROD2, CDKL5, SOS1, PELP1, EZH2, SLC44A4, SCRIB, RBPJ, HTR3A, GDF2, ARRDC4, ALDH3B1, TGFB3, NXF1, HEYL, DTX1, EDN3, ROBO2, CXADR, ANKRD34B, GPR27, UTP3, DPYSL3, FOXD1, CCL3, GALT, CARHSP1, LAMA5, MCUB, HRAS, ZP4, RAD21, TMEM14A, GAB2, CDCA8, CARMIL1, CANX, FKBP6, SLC7A8, BMP2, POR, SLC35E3, BRSK2, IFNA5, NODAL, CAMKK2, CYP17A1, FLRT3, CAPN3, PELI1, ALOX5, IHH, SHOX2, CEMIP, ANXA1, CREB1, CHD6, GAD2, EIF4G1, SYCP1, CEBPA, ANXA11, ARFGEF2, TBR1, P2RY10, RDH11, IL40, HLA-DRB1, SOX9, MAPK12, HRH3, CCL2, GLA, VAMP5, EXOSC8, ATXN3, SHANK3, ARID5B, TGFB1, CCDC69, AP2B1, FEZ1, IER3, INCA1, BAK1, CXCL12, PAXIP1, NDUFA8, SYT2, H2BC12L, VAX1, CREB3L1, CKS1B, EOGT, STX8, PVR, AKAP5, NME1, PLAAT1, JUN, APOBEC1, SERPINB2, CALCOCO1, MCTS2, SPATA2, NFATC4, SLC24A3, LPAR1, CACTIN, EI24, UQCC2, CLCN2, RRAGC, LIPH, RAB7A, SERPINB4, GHITM, BTRC, SRF, SNAP29, COIL, PLAA, FEN1, SNAP25, ITPKB, PLAT, RELA, DHRS2, ARID1A, OR10A5, ORAI1, CRTAM, PLA2G6, CHMP6, ACSBG1, OXSR1, GIT1, DHX36, DLG1, ZMYND11, PIP5K1A, SLC39A5, HCN4, NR4A3, C12orf43, CASK, CYP26B1, FDPS, BCL10, CNP, FHIT, ZNF609, ZMPSTE24, NETO1, CACNB4, MAGEA2B, SYN2, PAFAH1B1, RFTN2, TM7SF2, RBBP8, HTATSF1, SSR4, CFTR, HSF1, HSD3B2, LAMC1, YKT6, DYNC2LI1, TJP2, DSCAML1, EPYC, ATG3, CDCA2, POLD1, RAB31, KDM4B, SHISA7, ANXA5, EPRS1, RNF8, CAMSAP3, GEM, ARRDC3, TMC2, BRCA1, ACOT7, KDM6B, MSX1, MMRN2, IFT20, TRAF3IP2, BUD31, CR1, COL1A1, NDRG4, COL16A1, TRIAP1, CLSPN, NLRP6, GOLGA6D, GLI2, PARP8, NRDE2, MYCBP2, TCF4, ACSS2, PPP6R2, IFT172, JAK2, RAC2, APOA1, TBX2, ENTPD4, BFAR, FGFR2, CDH9, DHX33, NOS1AP, ADORA1, DDX23, ARHGEF10, RRAGB, CCT2, ZMIZ1, CLCA1, KDR, MTCL2, PCSK1, LEO1, WDR81, COX5B, AKAP7, ASF1B, FEM1B, SLC38A1, HUS1, HSD11B2, TMIGD2, NTRK2, CA7, RPL38, LRPAP1, MLLT3, ELOVL3, CCDC61, FZD3, MFSD2A, PLAUR, ACSL1, SLC3A1, PSEN1, SETD5, CSNK2A1, LYN, SLC28A2, HDAC1, TAOK3, HLA-DRB3, PLGRKT, PASK, CACNA1G, SIRT3, PHF20L1, PPP1R16B, XBP1, FBXO9, CASQ1, STC1, DRD3, PKMYT1, CLTC, UBE2I, AHSG, CTNNA3, TSLIG3A, ATP8A1, B4GALNT2, NDUFS2, DNAJB5, HLA-B, KCNJ8, CFAP206, ATP6V1E2, ULBP2, ANKIB1, TCAP, EIF2S3B, EPHB2, MADCAM1, BMP4, ATPSCKMT, TTK, FAM86B2, DUSP19, P2RY1, NPY1R, MED20, FOXA2, B2M, ARPP19, ATMIN, DAGLA, CHMP5, PPM1D, ARL3, NRAP, PRKAA1, SF3B1, RAPGEF1, CDK5, LHCGR, OGT, EHD4, APOC1, CLU, EDN1, KAT2A, CCL19, RDH8, PTK2B, PRMT2, IDO1, NEUROG3, KRT19, SFRP1, GAS6, CCNT2, ROCK2, SALL4, SPIRE1, ATP13A2, FRMPD4, CLDN12, ARID2, WRAP53, TMOD1, HSP90AB1, APOC3, SERPINA3, TMED10, MRPL22, DLL1, DGKG, SPATC1L, CHD7, CHMP2B, CFL2, NAP1L4, APLN, SERPINE2, GLI1, TRIM28, HSPD1, UBE2D2, CDH13, CCN1, OSBPL8, HTT, DGKZ, GABRE, CCSAP, PPP2CA, FAR1, TDRD5, RIF1, ATRX, CLEC5A, RUVBL2, SFRP2, PAWR, LZTS2, H2BC3, TSPO, BCAN, SNCA, SLC4A1, SLC16A10, FYN, EIF2AK2, GATA2, ESRRB, CADM4, CPS1, CD300A, IFNA13, UCHL1, WASF1, APLNR, MAPK14, DENND5B, IL1B, DNAJB11, RSPO3, PRKACA, MSTN, MIB1, HSPA1B, KCNG4, B4GALT6, PDLIM5, KCNJ10, ASAH1, ADRB1, CPEB3, IFIH1, CITED2, DVL1, PDCD6IP, CD36, CD19, DUSP12, GIP, TEX14, CD3E, IRS2, CLN3, SCN4A, CIB2, YTHDC1, PIAS4, INSM1, FKBP8, MPO, ATOH7, CRK, TCERG1, TLR9, GSTO1, MRPL55, B3GNT7, CTSD, BACE1, HOXB5, IRAK1, CAV3, MDM2, TAF4, FRAT1, ITPKC, EPB41, NR3C1, EQTN, CNGA1, IL31RA, DIAPH1, MAP1A, CRHBP, BACE2, PSMB11, DPH3, METTL1, FAH, HSPG2, GJA5, PKN1, LILRB1, PRKCB, B4GALT1, CRY1, GH1, HEXA, LLGL2, ATPAF2, CNTFR, B4GALT5, BUD23, MKS1, SIX1, AQP3, CFL1, VEGFA, KLHL41, HEY1, MMP12, RHBDD2, KCNC2, CNTN2, TENM1, TNC, PPM1E, PPIB, NFATC1, PMAIP1, TNF, GLIS2, SHISA6, SLC25A29, MAP3K7, VDR, ULK1, MED10, IFNE, BMP7, GLIPR1L1, RAD51C, AZIN1, TNFSF14, CAV1, HDAC2, FOS, SYP, STING1, SLF1, ADM, ZFYVE28, COLEC11, ANGPTL4, ADGRV1, RAB11A, TNFSF4, CHRNA7, KLF9, EPHA5, XKR9, TMIGD1, RBM8A, HOXA11, RCHY1, CLOCK, RARRES2, SETBP1, CCR2, RBM20, DUSP16, KDM3A, CR2, SMYD1, LRSAM1, ANGPT1, ITGB8, SLC5A12, DYNC1I1, AKR1C3, MICA, SUMO1, POU4F1, SYNE1, TGFBR2, CSF3, DNAJB2, PTPN6, ATG12, PCIF1, SORCS2, PARD6A, SCARA5, FAS, EIF2AK3, LACRT, KCNE3, MAP3K3, CITED1, PEX5, CHRND, CCDC62, OSM, CLTA, MAPKBP1, NTSR1, ATM, SLC25A33, CYP26C1, EDN2, CSDE1, NOS1, TAF9, MYO1C, INTS14, HLA-DPA1, BHLHE23, HCRT, CEBPD, ENO2, CDC20B, CCL20, MORF4L2, PPP2R3C, ETNK1, RIPOR2, CST11, NKD2, STPG4, DNAJA3, PRKN, HTRA1, LAMB2, ECT2, SMAD4, ARNT, SETD2, SSH2, C1QB, C1QTNF5, TMC1, IL19, NKX3-2, CAND1, SLC7A6, NGRN, CYP2D7, NKX2-2, CYB5R1, CD2AP, PATL2, CAPZA3, INIP, ABCG1, IFNG, ONECUT1, DICER1, SRSF6, GOSR1, RBM10, ANKRD17, CYC1, EPPK1, IKBKE, SMC5, B3GAT3, KIF2B, BBS5, CARD16, GHRH, PIPOX, ATP8B3, ALAD, ADTRP, TRIM31, ZBTB7B, SCN4B, PMEL, SRCAP, NBAS, EGR2, ATAT1, DNAJC6, VANGL2, ITGB3, AP2A1, MYO7A, PSAP, MMACHC, DAP, USP13, SIGIRR, FGF12, NLGN1, KCNJ11, CPLANE2, ITCH, ANO4, ADRA2A, MDK, CENPH, SULT1C4, BORCS6, SH3GLB1, NPFF, IL12B, PRKG1, NOTO, CAPRIN2, SEC16A, BMP6, CREBL2, EIF4EBP2, CTNND1, NDC1, VIPR1, VIL1, ATP5F1B, CDC73, CACNA1C, EYA4, ADORA2A, EDA, JPH4, RPL9, GOT1, CCL27, MOV10, TIRAP, GTSE1, ATP13A5, PTPN23, ME1, EFHC1, HTR2A, KCNMA1, MEF2C, PDPK1, LAMTOR2, ANK2, MRPL33, AP3B1, LY9, HTR5A, KCNJ2, CRY2, ADK, CD86, MRPL21, AP2M1, FADD, F2R, PLA2G1B, EXOSC9, ANKS4B, C19orf12, H1-10, CDC25C, STAT6, ATP9A, GABARAPL2, CD38, UBQLN4, SLC13A2, GRHL2, RNF112, PARP10, SRPK2, CHMP3, HEMGN, PARK7, MGARP, KRT222, DNAI1, MAP10, CXCL16, SSTR2, SREBF2, FNIP1, MCOLN1, OR11H6, RACK1, GFI1, GRIA3, AKIRIN2, SLC38A8, APP, AIFM1, ALKBH7, BCL9, MAVS, CNOT1, MGAM, HAS3, CYP1B1, CDH1, ARHGEF18, VPS33A, TOMM40, HOXB13, AP3D1, KLHL25, THBS1, AKAP9, MAIP1, GRIN3B, BRMS1, FOXH1, ITGA3, TRMT61B, AVEN, SLA, ZEB1, CCNI, ACYP2, BAIAP2, C7, CARD11, NCAN, LCMT1, ATP2A1, ANXA8, CTSW, MT-ND2, INPP5K, CNN1, ACO2, CUL4A, DCP1B, DONSON, PPIL3, FOXO4, EIF2D, MBTD1, CHMP1B, MAP3K5, MTHFR, HTRA2, DLC1, IL4, MAPKAPK5, HIF1A, FLVCR1, NUPR1, ZNF488, RPL11, KIF23, DAB2, CD200, SYT17, RAB27A, STAT3, LCAT, NAGS, HFE, IRGM, LXN, PHLDB2, ANGEL2, CDHR3, NOS2, LRRK2, GRIN2B, CALY, CYP3A43, CYP1A2, EEF1A2, HYAL3, ZDHHC11, VHL, LRP12, DAB2IP, TADA3, DKC1, ILK, DSCAM, ATP1B2, JARID2, CACNB2, PTX3, CLCF1, BMI1, NPY5R, SDSL, PRKCA, PDK3, PLA2G4F, UFM1, NRG1, MTOR, DKK1, EXOC8, C9orf72, PRLR, ARHGEF2, GAPDH, PTPN11, MRPL48, GABRA3, CHKB, PRUNE1, COL26A1, CALM1, TBX21, JUP, EPDR1, FRZB, SH3BP1, DERL3, EVL, CLNK, CYP2J2, RFC5, CARTPT, PTCH1, FBXO43, TIMM21, EXOC1, NDUFB10, TOMM7, SPPL2A, SLC16A12, CACNA1H, TENT4B, TACR2, HNRNPA2B1, GOT2, CACNG7, UTP25, ALG2, COPS4, SNX7, KLHL1, DNAJC5, BMPR1A, ESRP2, CAST, ARF4, RTP3, USF1, ARAP2, C3, EIF5AL1, CRHR1, CENPF, AKIRIN1, CCT5, MCM6, UBL4B, PRICKLE1, IL1RAPL2, GSK3B, CTSA, BHLHE22, ATG9A, MRPL15, CD2, GJC2, ATG5, CD27, GSTM3, KIFAP3, RTF1, TOB2, KMO, FCN1, PDGFRB, LRRC4C, WT1, ST3GAL3, PRKCG, KCTD11, CBS, DOLK, CHMP1A, AMER1, CCL15, SNAI1, MAG, BCL2, CXCL1, ZFP36L1, CXCL9, PREX1, IL33, CD4, IL12A, ASB8, P3H4, CHGA, NDUFS5, C1QL4, ELOVL7, MAP3K13, NLRP2B, WNT11, NGLY1, FOSL2, KCNB1, PHYHD1, ECHDC1, SKIL, MPP1, CYP21A2, NCEH1, DMP1, STOM, EP300, GIPR, FANCA, DLG4, UQCRQ, EMILIN1, MYO1F, JMJD6, CHRM3, FGB, CLIC5, KIF5A, KIF24, GDNF, PSME4, VSX1, RXFP2, TARBP2, CAMK2D, MAPT, TLR2, HASPIN, SPP1, CD200R1, HSPA1A, COXFA4, ATP2A3, CENPM, CDKN1B, IQGAP1, MTERF4, SEC23A, MORC2, RNASEK, ANXA3, BAG6, RC3H1, HOXA2, MRPL52, CTTN, SLC12A2, GJC3, PPP4R3B, AKT2, LTBP3, NPHS1, DLG2, STX11, ADAMTS5, ATP2B2, TAS2R19, CDK17, USH1C, BLOC1S3, ARHGAP6, PDLIM2, SLC52A3, ACSM6, ING4, TENT5A, SNCB, HACD4, AJUBA, DMD, AVP, FGF21, ENAH, CDH15, LGR6, P2RY4, ARHGAP31, PRAME, TYW1B, CCL23, CBLN1, COL5A3, FBXL17, DAZL, PTPRM, TACR1, INTU, HORMAD1, MED1, B3GLCT, TRIM39, CACNB3, CCR7, DUSP21, FMN1, CELF6, POPDC1, OXTR, CD160, CYP4F11, PRKACB, PTPRK, PLXNB2, HSP90AA1, AXIN1, MNS1, DZIP3, CASQ2, LYST, POLR2M, MAPK13, ZBTB46, ATP8B2, AVPI1, KAT6B, ERN1, ATXN7, ATP6V1B2, TAP2, HMGA2, TDRD7, HDAC9, BEND3, MUC13, KMT5B, ANXA6, DMTN, DDX6, GDF15, CCL4, COL6A1, GRAMD1B, ARL6, MUC1, BEST1, HEMK2, FASLG, CAD, PLEKHA3, NFATC3, ESPN, GGT7, RP1L1, PIP5K1B, DHRS7, HLA-G, IFNGR2, UBXN1, PNKP, SCN2B, SULT2A1, CAMK4, BAX, KRT36, NOTCH2, CYRIB, CXCR4, CHODL, CAMK2N1, UBAP1, LRAT, FBXO27, CDC42EP3, ARAP1, LSM10, WNT4, CACNG2, GATA3, GCC1, CD33, CDC7, GCKR, HECTD1, P2RY6, LDLR, CCNYL1, AGO3, RIC1, MAN1C1, NKX2-5, PTPN9, PRKCQ, LRIG2, REP15, RAB11FIP3, MILR1, KRT2, CCDC181, EMP2, BPIFA1, PAN3, NPIPA1, PDE6A, HEATR1, CRKL, EPO, FBN2, GUCY1A1, ACY3, CRLF3, OXCT2, ISL1, RGN, FCRL3, ANO3, IFT38, SCX, GPSM2, ALG9, PRMT5, HS3ST1, ATP5F1C, KCNA6, PKD2, WDR35, SPSB2, PCDH8, KCNMB1, CNTF, DAPK2, TASL, EXOSC3, VEGFB, TAF11L7, CA2, EPHB1, SYT7, ASPDH, GSTP1, ZDHHC9, HSPB1, ANKRD27, LAT2, BMPR1B, CXCL10, HSPA9, MLEC, POU3F3, HOXD9, BANK1, MYC, RAB3IP, CLP1, SIRT1, CAPN2, RHOA, KRT72, MSN, NDUFV2, PPP3R1, DYNC1H1, BMF, NFKBIA, APPL2, F2RL1, MBD1, MUSTN1, CCT8L2, ADA2, PHKG1, AUH, SMAD3, TTLL7, F2, KIF1B, SP100, PCDH9, STRAP, ANP32B, RBL1, TEX11, TRDN, LCE1E, THBS4, BARD1, CSGALNACT1, HS6ST2, BICD2, NMRK2, EMC10, ATF3, ANLN, CNTNAP2, DDX51, SEMA4A, MAP1LC3A, ERO1B, COL3A1, TLR4, SYBU, MTSS1, BTBD9, CLEC1A, KCNH3, H3-3B, SQSTM1, BORCS8-MEF2B, NR0B1, CHM, ZP3, GABRA6, ARHGAP32, SUCLG2, OGG1, FOSL1, TNFRSF12A, SGTA, FOXO1, CAPZB, HDC, GEMIN5, RPTOR, RIOK3, SLC4A4, ETFDH, CD22, HHEX, ITGB1, ENY2, SLC66A2, RAF1, SMARCA4, PRPF8, AKR1A1, SLC23A1, CTNNB1, TK1, DIS3L2, HP, SULT6B1, HSPBP1, EIF2B5, AURKC, DENND4A, SYT15, FKBP1A, ICMT, EXOSC2, PPARD, CALB2, LEF1, SH3RF3, BBOF1, MAPK10, ZC3H8, H3C2, PRKAG2, FOXP1, GCC2, SYT4, RPS4X, PEAR1, PHETA1, HADHB, LILRB4, NR4A2, FGF8, ATP1A1, BRIP1, CHUK, HEG1, SLC34A1, RPA4, USP32, STIL, AKAP13, ASB4, ARL1, CORO1C, DHX38, CXCL17, TAF11L10, HK1, ADNP, DNAH2, SEMA4G, SELE, SCN3B, RAB8A, LSM1, UBE3A, ARCN1, DRD2, ATP6V1A, DDR2, SOCS4, BUB3, IL10, CHMP4B, SLC9A8, MEIOSIN, SEC24C, ACSBG2, GPC1, SEMA5A, RABEP1, OTP, PAEP, DOCK5, AVIL, SLC25A4, GRID2, XRCC5, FAM170B, PRKCZ, CDX2, NLRP3, ITGA4, TRMO, CFAP263, FECH, GYG1, SLC8A2, GPT2, CPSF3, DLX1, NR1H2, ANXA7, PPP3CA, PPIF, CHMP4C, IL2, APC, MACC1, IL6, CORIN, EIF4E, ALG10B, GZMA, ANK3, SULT1A1, CACNG5, SYT12, PUS10, COG2, CDK1, INPPL1, CSF1, CNOT3, GPAT4, EIF2S1, B3GALT6, BAHD1, SPHK2, RALGAPB, CHCHD5, PRPS2, TNFAIP6, CPNE5, MTMR3, CEP63, QKI, CSE1L, SLURP2, PLA2G2C, SMG5, MICALL2, CC2D2A, UMPS, BCAR1, NDUFB8, ECE1, SLC25A19, TRIM72, ATOH1, ARHGAP21, SERPINB12, GAL3ST1, CCL11, HBQ1, IRS4, MICB, TOR1AIP2, MFSD12, ARC, TMC8, ATP5F1A, SLC35B3, EDNRA, LMCD1, XKR8, PNPLA2, DEFB103A, DNAJA4, ATPAF1, HAT1, BHLHA15, MKKS, CD3D, HEXB, B4GALT7, MAGOHB, EPOP, BUB1B, RAD9B, DDX3X, H4C8, BAG3, CASP9, CLN5, RPGRIP1, GPRC5A, SHB, KCNMB4, GBF1, XCL2, GRIN2C, ALDH1A2, NOG, KRT10, MPDU1, DCSTAMP, CFAP96, FEZF2, EIF4E2, ORC1, KLRC4-KLRK1, EPAS1, ARHGAP35, HOMER1, CYP4F12, CSF1R, EXOC2, DRG1, CRYAB, CPA3, DRC1, CD34, DPEP1, TBC1D21, ARHGDIA, REXO4, PRKAG1, GOLGA7, IL27RA, ARHGAP11B, ZEB2, CACNA1D, NDUFAF7, RAB12, DCHS1, REEP4, PLA2R1, MTNR1B, ARMC7, CARS2, ARHGAP25, TXNDC17, RAG1, FLOT2, CDS1, SLC4A2, DENND1A, H4C3, CD1D, CER1, CEACAM1, HMX2, TRIP13, AKT1, ANGPTL2, CST1, AFG3L2, EN1, APOBEC3F, F11R, METAP1D, DNAAF11, CD28, DCTPP1, RPS6KA2, PAGR1, NOD1, NEUROG1, TCF7L2, GBP2, CFAP45, NOTCH1, FBXO5, PTCD1, GPER1, TGFB2, RARA, ATP6V0A2, ALOX15, SMYD2, KCND3, DUOXA1, LDAF1, CLIP3, PLAU, ERBB2, CYP7A1, ENAM, DLX5, MOAP1, PLSCR1, MED22, HLA-DQA2, BMPR2, RAC1, AMOTL1, SLC17A5, PRMT6, MEIS1, CDC6, MED9, BLOC1S6, BLK, SLC6A4, GAA, HNRNPR, NEO1, NUDT18, ANKRD54, RPS17, IL18, NF1, ATP2C2, KIF5C, WNK3, AQP1, KAT5, PRKCH, ACAT1, NGF, GIGYF2, ARVCF, SETD4, PDP2, DISC1, PSMC1, LIMK2, TANK, MT-ND6, PRDM1, SOX2, ARAF, PIWIL4, RGS14, PYDC1, SLC25A26, EEF1AKMT3, BECN1, EIF3CL, NDC80, BORCS8, SUPT4H1, FABP2, CLDN22, ZBTB7A, GHSR, CSNK1D, ZW10, PRKCI, ARHGAP42, GDI1, ANKHD1, DPP8, NUP37, ADCY6, NFKB1, CALCA, ACVR1C, FIBP, CPNE2, NRP2, NFE2L2, RUVBL1, SLC10A2, GPKOW, HK2, HAAO, HRG, GRIN1, HDAC6, MRGPRX2, ATP1B1, RABGEF1, DMPK, KAT7, PPT2, COQ5, OS9, DNAJB9, CD59, COX6C, GNB5, UGT1A1, MMP20, LDHA, FOXA1, CRABP2, ALCAM, POLR2D, CCR3, CDC42EP4, EPHA7, CXCL3, EPHA2, ZNF205, CTNNBIP1, SOX8, COX7B, CBLB, SUFU, SIDT1, EFNA1, C8G, ANGPTL3, PIM1, CDC45, PIK3R1, LIPA, KRT17, GNA12, CLDN1, NEU2, CATSPERD, PDE8B, PLA2G4A, HECW1, KRTAP10-10, IL2RG, HAP1, CDK9, APELA, DNM3, MALT1, AIPL1, TMEM14C, ELP2, HLCS, KCNQ1, PDE7B, UBE2G1, ROM1, NIPSNAP2, STAC, ASAP1, JPH1, CDK2, EML2, APPL1, ARID4A, CFH, CLEC7A, BTC, ANAPC16, HDGFL3, CMTM3, CENATAC, PJA2, PINK1, BOD1L2, WASL, BOK, AURKA, RAB5A, AK2, TAS2R9, CCL18, TIMM44, IL4R, EDNRB, CAMK1, ADM2, VAMP2, CLIP2, SLC6A6, PIGV, PRR7, ANKK1, ACSM1, NDUFV3, PALM, GRIK2, CCR9, PDXK, PHKG2, UBASH3B, PLXNA4, HIP1R, CASR, TGIF2, BIRC3, EGLN1, COX5A, PDCD1, RAP2A, BCL7C, ALKAL2, ATP6V1H, TKFC, AKT3, CCDC80, PLA2G2D, SPPL3, RNASE8, HUWE1, IL23R, C5, CH25H, OR10J4, JSRP1, HNRNPK, KCNE2, MYOF, APEH, EPHA8, MACROH2A1, KIF20A, GADD45A, MTTP, LACC1, QRICH1, GFER, CDKN1A, HCRTR2, INO80, NKX2-1, PLCG1, SMAP1, CDC26, HECW2, SMS, HAND1, EXOSC10, COPE, SLC16A7, TOM1, POU4F3, WDR19, PTGS2, RICTOR, CFAP74, EID1, EPHA4, GGA1, SLCO1B3, CD24, MAPK8, ATP12A, AKR1B1, FGR, GATA4, ZFAND2A, HCLS1, LIG4, DDX5, HCAR1, NDUFA3, IGF2BP1, EIF6, FGF2, BDKRB1, PDE6B, GRAMD2A, CKS2, KDELR1, GOLGA8B, CALCB, CLIC3, BCHE, DCAF1, MFNG, CALM3, BRCC3, FOXL2, HABP4, SPHK1, INHBA, ATP7B, CEP295NL, H2BC11, SERPINA5, AP1M2, LUZP1, CDH5, PHLDA3, KIF18B, NEDD4, CGAS, TRAT1, FCGR2B, KDM4A, CCAR2, GJC1, ATP10A, F8A3, ADRA2B, SH2D1A, FGF16, SREBF1, HSPB6, ERCC1, MECP2, RARG, IFNAR1, BIN1, C17orf75, ATN1, DYNC1LI1, LCOR, BAD, AGTR2, TPP1, SNRNP70, SLC1A1, RPS3, PARP1, CLDN17, KIR2DL4, FDXACB1, WDR82, HESX1, UBR3, RB1, CDK5RAP2, ARFGAP1, PFN2, CD74, TRPC3, HNRNPA1, SAP30, TMED9, CD1B, LDLRAP1, NDUFA12, CLIC1, ROCK1, CLMP, SYNRG, CCN2, NCAPD3, AP1G1, ETNK2, FMR1, ATP2C1, MAGEL2, SLC66A1, PTPRC, SLC40A1, HEBP2, SLC6A13, ELOVL2, BCL3, RETSAT, BSG, EME2, EDA2R, ARPC3, OR5B17, PRKCD, ZFYVE16, LNPEP, ATP7A, ATP6V1F, CREB3L2, BRMS1L, CASP2, CX3CL1, SEC61A2, HGF, TRIM34, CD44, PTPRS, TBCB, TAF10, BTBD10, ARRB2, H1-2, ACTN2, CST9, DDX50, ALDH1L2, ANO7, CORO2B, UFD1, ALG14, EZR, RTN3, SNAPC4, NOD2, TERF2, NCAPG2, NOVA1, NES, CD209, VEGFC, SLC38A7, SPO11, CCDC125, MT-ATP8, CHST11, RPL26, CASP8, AP1AR, WNT3, THNSL2, TMEM178A, DYNLT4, SHLD2, ENSA, OSR1, MAP7D3, DDX11, PAX6, XKR5, CAMK2A, HAUS4, PPFIA2, ARB2A, AXIN2, PTH1R, MYOZ1, CFAP53, CYP2C9, PI4KA, LTBR, RPGRIP1L, ATP11C, CATSPER1, NUS1, SLC25A18, METTL2A, MAP3K20, RBSN, CAMK2G, CDC42, PTPRJ, CARD18, BBS7, GPC3, FRS2, VASH1, PARP3, KLK3, GPX1, CRTC2, MBD4, LOXL3, ADGRG6, WNT5A, BCR, GALNTL6, ATP5PB, TLR7, IZUMO1R, PLCG2, KEL, IFNA8, WNK2, LPAR6, MDH2, IL17A, RMI2, ARMCX3, FRK, ITGB2, FIS1, PERM1, POMC, ARL2BP, F11, INS, BSND, ATP1A4, AGTR1, HPGD, SIRT7, CCKBR, MRPS14, AMBN, GABARAPL1, ZBTB1, UCKL1, FSTL1, IL36R, IL1RAPL1, ELOVL1, RAB34, CLIC4, GNAQ, FGF1, ACBD5, CADM1, SPRY4, BCAS2, SIRPA, LGALS3, KIF26B, CBL, SIRT6, VTA1, MBTPS1, TGM2, GABRA1, SNAP23, BDH2, BPTF, PIH1D1, AMH, CIB1, EML3, GPR139, GADD45G, EHD1, RTN4R, ADCY5, LDAH, NPHP3, SHH, AKAP8, ANKRD9, BMP5, YBX3, ASB16, CXCL13, CYLD, ATP5MG, EIF3J, BGLAP, NABP2, NUDT1, EPB41L5, CFAP73, DNAJC13, LAMTOR3, NR1H4, CCSER2, SMARCAL1, EPM2AIP1, YWHAG, SASH1, GRIA4, CYP26A1, AGXT2, MGAT4B, ITGB4, RIPK1, LMX1A, ARFIP2, CASC3, SPPL2B, CASP3, PACSIN2, CCR4, BTG2, PLA2G12B, SRC, GOSR2, HES1, RBFOX1, GBA1, CCDC57, CYP3A5, MEGF8, TRAP1, DET1, TUT4, ITM2B, CHRM4, IRF7, SCAF4, SHISA8, HOXA9, WNT7A, RAB9B, ATF6, AKAP6, CREBBP, CCDC78, RYR2, TPRN, RAD1, HYI, DNAJB13, OTUD5, BUB1, NLRP1, JAG1, CCR5, STARD3, TRAF6, GLI3, RAB9A, BCL6, ARRB1, DTX3L, NBR1, MTA3, CCNL1, FXR2, G6PC3, JAM3, S100A5, COL4A6, MUL1, CARD8, FBXO4, SENP6, PARVB, MBD2, PCYOX1L, PACC1, AIG1, HNRNPU, FZR1, CRIM1, TWF1, CTC1, PKD1L1, FANCM, FXYD1, KIF14, NFASC, PRKCE, LMAN2, AK5, UCP1, KPNA3, MUS81, ARPIN, CTNS, SACK1D, RAD51, CLN8, MYOCD, FLT3, PDE5A, TMPRSS2, RPL31, TRPM2, C2CD2L, USP26, CEP120, YAP1, SMURF1, EHD2, XCL1, LRG1, BRCA2, CDKN1C, MYOD1, PRKAR1A, STUB1, SIPA1L1, IRAK3, LAMP3, RNF207, DEFB103B, HOOK3, RPL7, KCNE5, ELANE, GALNT3, H2BC12, DNASE1L2, HOXB7, PASD1, CORO1A, ALK, OASL, ASAH2, HTR1E, HES5, ERC2, MRC1, TGFBR1, TET1, KSR1, ARHGAP4, HLA-C, PRAF2, SESN1, FBXW7, SEPTIN1, SFN, COX18, KBTBD13, CACNB1, PIGP, FBXO32, DLL4, KCNE1, HYAL2, VPS51, GPM6B, IL34, CPNE4, ACSM5, APOL2, PDLIM1, SOX13, RPE65, ERO1A, NR2C1, AGBL3, CRAT, METTL25B, SIRT5, KCNF1, IKZF3, CACNG8, PRNP, CACNA1F, DGKE, GRM6, LIN7B, NDST1, ARID1B, ANAPC5, INPP5F, VPS4B, YWHAE, ERCC6, NAGLU, GABRR2, EPN1, INF2, AMBRA1, IGF1R, CD93
